Source: Rummagene, which extracts columns of genes from supplementary tables. Genes are given as human symbols even where the study used another organism, and not in the table's order.

Genes (22): BCL2L2, BDNF, CNOT6, CRK, DPF2, DVL3, ELOVL6, EPHA4, FIGN, FOXP1, GABRB2, GRIN3A, IGF2BP2, IL1RAPL1, KCNA1, MTF1, MYCBP, ONECUT2, RASL10B, SORT1, STARD13, TMEM121B
Column: cells-09-00289.nxml--Target_Gene
Caption: 13 (STARD13), and genes targeted by 4 miRNAs included BCL2L2, BDNF, GRIN3A, among others (**Table 2**)  Target gene analysis of increased miRNAsSTARD13GABRB2BDNFCECR6CNOT6CRKDPF2DVL3ELOVL6EPHA4FIGNBCL2L2FOXP1GRIN3AIGF2BP2IL1RAPL1KCNA1MTF1MYCBPONECUT2RASL10BSORT1

Paper: PMC7072127
